Paper: PMC13635172
Source: Rummagene, which extracts columns of genes from supplementary tables. Genes are given as human symbols even where the study used another organism, and not in the table's order.

Column: v1.xml-TABLE_1-Genesymbol
Genes (7): HIF1A AKT1 EGFR PTGS2 MMP9 ESR1 IL1B
